Source: Rummagene, which extracts columns of genes from supplementary tables. Genes are given as human symbols even where the study used another organism, and not in the table's order.

Genes (30): HLA-C, ANKRD22, STAT1, LST1, LCK, PTPRC, GBP1, RTN1, PLAUR, IL23A, CD74, CD86, HLA-DPB1, HLA-DPA1, SLAMF7, CCL5, LCP2, IL21R, RAC2, GBP5, ARHGAP9, LILRB1, CLEC7A, SOD2, TFEC, TNFAIP6, HLA-DRA, HLA-DQB1, CALHM6, FCGR3B
Column: v1.xml-Table_I-Gene

Paper: PMC2754231
